Paper: PMC9418836
Gene lists read by software from the paper's tables and supplementary files (Rummagene). Names were converted to human gene symbols, whatever the organism studied; row order is not kept.

Column: JCB_202111084_TableS4.xls-Kinetochore-phylogenetic_affiliation
Caption: parasites. Table S3 shows label-free semi quantitative mass spectrometry of P. berghei kinetochore proteins. **Table S4**  shows apicomplexan kinetochore proteins described in this study. Essentiality determined by mutagenesis screens deposited on PlasmoDB for rodent and human malaria parasites, and ToxoDB for T. gondii. Toxoplasma protein subcellular compartmentalizations determined by HyperLOPIT also shown  Click here for additional data file
Genes (8): NUF2, SPC25, SKA3, KNL1, SPC24, NDC80, SKA1, SKA2
